Paper: PMC4191946
Gene lists read by software from the paper's tables and supplementary files (Rummagene). Names were converted to human gene symbols, whatever the organism studied; row order is not kept.

Column: pgen.1004704.s006.xlsx-Sheet1-Other_Novel_Variants
Caption: ALS causing mutations in SOD1 in three of our patient samples (Table S4 and **S6**)  List of known neuronal diseases variants found our cohort. Variants were considered as known to be linked with a disease when present in the ClinVar database (https://www.ncbi.nlm.nih.gov/clinvar/). We found variants that have been previously identified to be causative of Alzheimer's Disease (AD), age-related Macular Degeneration (MD), Open Angle Glaucoma (OAG) and ALS in both controls or ALS samples. We also listed any gene carrying a novel variant identified in this study for the same sample.(XLSX)  Click here for additional data file
Genes (8): APEX1, ATXN2, CRYM, ELAVL1, LOX, SETX, STARD13, ZNF746

Column: pgen.1004704.s003.xlsx-Sheet2-Gene
Caption: 1000genomes, or dbSNPv137 in ALS patients versus 61 novel variants in controls (Tables S2, **S3**)  List of all novel variants identified in controls. Variants were considered as novel when not present in the ESP6500, 1000genomes or dbSNPv137 databases. Score and phenotypic impact predictions, when available, are provided for each variant using various algorithms. For each, a higher score indicates that a variant is predicted to be more deleterious. Algorithms used are PhyloP [152] (C: conserved, N: not conserved); SIFT [153] (D: deleterious, T: tolerated); PolyPhen2 [154] (D: probably damaging, P: possibly damaging, B: benign); MutationTaster [155] (A: disease causing automatic, D: disease causing, N: polymorphism, P: polymorphism automatic).(XLSX)  Click here for additional data file
Genes (47): ADGRL3, ALS2, APEX1, APOE, CDH13, CRYBG2, CRYM, CSTF2T, DIAPH3, DPP6, DYNC1H1, EFEMP1, FOXK1, GPR132, GRB14, HFE, HNRNPA0, KIF13A, KIFAP3, NCKAP5, NEFH, OGG1, OMA1, OR5B3, PFN2, PFN3, PRPH, RBM33, RBMS1, SCN7A, SELL, SEMA6A, SETX, SIGMAR1, SOD2, SPG11, SPG7, SRCAP, STARD13, TRPM4, UBQLN2, UNC13A, VCL, ZFP64, ZNF410, ZNF512B, ZNF778

Column: pgen.1004704.s005.xlsx-Sheet1-Gene
Caption: of 99 rare variants in ALS cases and 41 in controls (Tables S4 and **S5**)  List of all rare variants identified in control cases. Variants were considered as rare when they were present at very low frequency (≤0.000538) in the ESP6500, 1000genomes or dbSNPv137 databases. Score and phenotypic impact predictions, when available, are provided for each variant using various algorithms. For each, a higher score indicates that a variant is predicted to be more deleterious. Algorithms used are SIFT [153] (D: deleterious, T: tolerated); PolyPhen2 [154] (D: probably damaging, P: possibly damaging, B: benign); MutationTaster [155] (A: disease causing automatic, D: disease causing, N: polymorphism, P: polymorphism automatic).(XLSX)  Click here for additional data file
Genes (31): CHRM1, CNOT1, CNTN4, CNTN6, DCTN1, DPP6, FAM151A, FIG4, G3BP1, GPR132, HDAC10, HEXA, HNRNPAB, KDR, NCKAP5, NT5C1A, PLEKHO2, PVR, RBM14, SCN7A, SEMA6A, SETX, SLC39A11, SOD2, SPG11, SRCAP, SUSD1, TRPM4, UBQLN1, VDR, ZNF512B

Column: pgen.1004704.s004.xlsx-Sheet1-Gene
Caption: in the identification of 99 rare variants in ALS cases and 41 in controls (**Tables S4**)  List of all rare variants identified in ALS cases. Variants were considered as rare when they were present at very low frequency (≤0.000538) in the ESP6500, 1000genomes or dbSNPv137 databases. Score and phenotypic impact predictions, when available, are provided for each variant using various algorithms. For each, a higher score indicates that a variant is predicted to be more deleterious. Algorithms used are SIFT [153] (D: deleterious, T: tolerated); PolyPhen2 [154] (D: probably damaging, P: possibly damaging, B: benign); MutationTaster [155] (A: disease causing automatic, D: disease causing, N: polymorphism, P: polymorphism automatic).(XLSX)  Click here for additional data file
Genes (58): ALAD, APOE, AR, BCL11B, BCL6, C9orf72, CCS, CDH13, CNOT1, CNTF, CNTN4, CNTN6, CRIM1, CRYBG2, CSTF2T, CYP2D6, DAO, DCTN1, DIAPH3, DISC1, DPP6, DYNC1H1, EHMT1, ELAVL2, ELAVL4, ELP3, EWSR1, FIG4, GRN, HFE, HNRNPDL, HNRNPH2, ITPR2, KDR, KIF13A, KIFAP3, LIPC, NCKAP5, OGG1, OMA1, PLEKHO2, PSEN1, PVR, RBMS1, SCN7A, SEMA6A, SETX, SOD1, SPG11, SRCAP, SS18L1, STARD13, SUSD1, TAF15, TRPM4, UNC13A, VCL, VPS54

Column: pgen.1004704.s009.xlsx-Sheet1-Gene
Caption: Exact test, p = 0.106, OR = 5.45, 95% CI: 0.77–117.92, Tables S8 and **S9**  List of novel or rare variants in stress granule genes. Variants were considered as novel when not present in the ESP6500, 1000genomes or dbSNPv137 databases and as rare when present at very low frequency (≤0.000538). When analyzed in ZipperDB, fibrillization propensity was increased for two mutations and is reported here.(XLSX)  Click here for additional data file
Genes (9): ANG, ATXN2, ELAVL1, ELAVL4, EWSR1, FUS, G3BP1, HNRNPA2B1, TAF15

Column: pgen.1004704.pdf-1-Gene
Genes (20): ALS2, ANG, ATXN2, CHMP2B, DPP6, ELP3, FIG4, GRN, ITPR2, MAPT, OPTN, PON1, PON2, PON3, PRPH, SETX, SIGMAR1, SPG11, UNC13A, VAPB

Column: pgen.1004704.pdf-2-Gene
Genes (9): ALAD, ANG, APEX1, HFE, OGG1, PON1, PON2, PVR, SOD2

Column: pgen.1004704.s007.xlsx-Sheet1-Gene
Caption: variants in known ALS disease genes in cases and 8 novel variants in controls (**Table S7**)  List of novels variants in known ALS disease genes. For each gene previously identified as being a known ALS disease gene, we listed any novel variant found in this study. We also listed any nearby variant known to be pathogenic, such as those causative of ALS, Spinocerebellar Ataxia (SCA) or Perry Syndrome (PS).(XLSX)  Click here for additional data file
Genes (13): ALS2, ANG, ATXN2, DCTN1, FIG4, FUS, NEFH, PRPH, SETX, SIGMAR1, SOD1, TAF15, UBQLN2

Column: pgen.1004704.s001.xlsx-Sheet1-Gene
Caption: and 129 age-matched controls using the HaloPlex technology with a custom designed library (Agilent; **Table S1**)  Candidate genes sequenced and number of variants found. Genes with a poor coverage in the capture library, leading to few or no sequencing reads, are indicated in red. The candidate genes were sorted into four categories: known ALS disease genes (Known ALS), genes potentially associated with ALS (Associated), candidate genes from our previously published analysis of ALS trios (Trios) [15] and genes containing RNA Recognition Motifs (RRM) from our previously published yeast screen [7]. Some genes may fall into multiple categories. Genes with a negative Residual Variation Intolerance Score (RVIS) [123] have less common functional variation in the general population. RVIS is associated with a percentile score, reflecting the gene ranking among the most variation-intolerant human genes.(XLSX)  Click here for additional data file
Genes (168): ADGRL3, AGT, ALAD, ALS2, ANG, APEX1, APOE, AR, ATXN2, B4GALT6, BCL11B, BCL6, C9orf72, CCS, CDH13, CDH22, CELF4, CHMP2B, CHRM1, CNOT1, CNTF, CNTN4, CNTN6, CRIM1, CRYBG2, CRYM, CSNK1G3, CST3, CSTF2, CSTF2T, CYP2D6, DAO, DAZ1, DAZ2, DAZ3, DAZ4, DAZAP1, DCTN1, DIAPH3, DISC1, DOC2B, DPP6, DYNC1H1, EFEMP1, EHMT1, ELAVL1, ELAVL2, ELAVL3, ELAVL4, ELL, ELP3, EWSR1, FAM151A, FEZF2, FGGY, FIG4, FOXA1, FOXK1, FUS, G3BP1, G3BP2, GPR132, GRB14, GRN, HDAC10, HEXA, HFE, HNRNPA0, HNRNPA1, HNRNPA1L2, HNRNPA2B1, HNRNPA3, HNRNPAB, HNRNPD, HNRNPDL, HNRNPH1, HNRNPH2, HNRNPH3, HOXD8, HS3ST2, ITPR2, IZUMO1R, KDR, KIF13A, KIFAP3, KRTAP21-2, KTI12, LIF, LIPC, LOX, LUM, MAOB, MAPT, MSI2, NAIP, NCKAP5, NEFH, NETO1, NT5C1A, NTM, ODR4, OGG1, OMA1, OPTN, OR5B3, PCP4, PFN1, PFN2, PFN3, PLEKHO2, PON1, PON2, PON3, PRPH, PSEN1, PSPC1, PVR, RAMP3, RBM14, RBM33, RBMS1, RNF19A, SCN7A, SELL, SEMA6A, SETX, SFPQ, SIGMAR1, SLC1A2, SLC39A11, SMN1, SMN2, SNCG, SOD1, SOD2, SOX5, SPAST, SPG11, SPG7, SQSTM1, SRCAP, SS18L1, SSB, STARD13, SUSD1, SYT9, TAF15, TARDBP, TIA1, TIAL1, TRPM4, UBQLN1, UBQLN2, UBQLN3, UNC13A, UTP6, VAPB, VCL, VCP, VDR, VEGFA, VPS54, WDR1, ZFP64, ZNF410, ZNF512B, ZNF746, ZNF778

Column: pgen.1004704.s002.xlsx-Sheet1-Gene
Caption: in ESP6500, 1000genomes, or dbSNPv137 in ALS patients versus 61 novel variants in controls (**Tables S2**)  List of all novel variants identified in ALS cases. Variants were considered as novel when not present in the ESP6500, 1000genomes or dbSNPv137 databases. Score and phenotypic impact predictions, when available, are provided for each variant using various algorithms. For each, a higher score indicates that a variant is predicted to be more deleterious. Algorithms used are PhyloP [152] (C: conserved, N: not conserved); SIFT [153] (D: deleterious, T: tolerated); PolyPhen2 [154] (D: probably damaging, P: possibly damaging, B: benign); MutationTaster [155] (A: disease causing automatic, D: disease causing, N: polymorphism, P: polymorphism automatic).(XLSX)  Click here for additional data file
Genes (71): ADGRL3, ALAD, ALS2, ANG, APOE, ATXN2, B4GALT6, BCL6, CDH13, CDH22, CELF4, CHRM1, CNTN4, CNTN6, CRIM1, CRYBG2, CSNK1G3, DCTN1, DIAPH3, DPP6, DYNC1H1, EHMT1, ELAVL1, FGGY, FIG4, FOXA1, FOXK1, FUS, GRB14, HDAC10, HEXA, HFE, HNRNPA2B1, HNRNPD, ITPR2, KDR, KIF13A, KTI12, LUM, NCKAP5, NEFH, PFN2, PRPH, PSEN1, PSPC1, RBM33, RNF19A, SCN7A, SELL, SEMA6A, SETX, SFPQ, SLC1A2, SLC39A11, SOD1, SOX5, SPG11, SPG7, SRCAP, SS18L1, SSB, STARD13, SUSD1, TAF15, UNC13A, VCL, VEGFA, VPS54, WDR1, ZNF512B, ZNF746
